Source: Rummagene, which extracts columns of genes from supplementary tables. Genes are given as human symbols even where the study used another organism, and not in the table's order.

Genes (10): C4A C9 C7 C2 SUPT20H C5 PLAC8 C3 C6 C12orf57
Column: IENZ_40_2553691.nxml-Table_1-Compounds

Paper: PMC12412324
